Paper: PMC12260497
Source: Rummagene, which extracts columns of genes from supplementary tables. Genes are given as human symbols even where the study used another organism, and not in the table's order.

Column: updated_supplementary_tables_ioaf077.xlsx-Table_S6-Unnamed_7
Genes (147): ZEB1, TEK, MAP1A, CSF3, TSHZ3, CEBPD, RAMP3, GSAP, CAPN14, PAM, UNC5B, PRORP, IL37, NID1, TNFRSF9, IPMK, CD47, MMP1, PDXK, IER3, RHOC, RIPPLY3, FMNL3, CLMP, DEPTOR, GALNT7, SLC2A6, NDRG2, EMILIN1, IL1RN, CFTR, SERPINE1, PIK3AP1, CACNB3, ADAM19, CYRIA, SLC24A1, ARL4D, USP20, IL18R1, IL6, ARHGAP42, KCNB1, BPNT2, DZIP1, CCRL2, LIMD2, AGR2, PLEKHS1, SELP, RHOJ, CPOX, NFE2L3, PGLYRP3, CD83, HAP1, PCOLCE2, TMEM176A, NFKB1, TMPRSS6, HEXIM2, EPB41L3, IL23A, PLAU, TMEM158, ASIC3, CD200, PLA2R1, VSTM4, ADAMTSL5, FERMT1, NRP2, RASA2, INAVA, TMCC3, RNF125, GCA, C1S, CD14, SOX5, GPX2, FGFR1, CDH26, ANTXR2, ALOX12, KLF9, ANGPT1, FAM110B, ANO8, ITGA1, GPX3, SCARF2, SLC17A1, IL1R2, SRPX2, TMEM176B, CHI3L2, ARSI, SH3RF2, TMEM265, EDN1, DMXL2, SLC9A5, MMP13, GPRIN3, CYP24A1, COL6A1, GPRIN2, CST3, FYN, CLEC1A, ESM1, CYP4V2, ZNF584, LHFPL2, PLAT, ROR1, TMEM114, TNFRSF11B, STOM, HTR1E, PROKR2, CXCR4, HAS2, C1R, NFKB2, PLAUR, SLC35F3, STAP2, MUC1, VCAN, TMBIM1, ABCA3, PIK3R5, HAND2, GSDMA, OLFM1, GJB6, ZNF821, CHST11, AIF1, SLC14A1, SLC5A1, NAV3, SST, CCL20, TNFAIP2

Column: updated_supplementary_tables_ioaf077.xlsx-Table_S7-Unnamed_7
Genes (51): OCLN, RRAD, VEPH1, SCIN, CCRL2, RBM47, ABCC2, NOS2, IL6, CXCL5, PDXK, MAFF, CSF3, OLR1, HNF4G, PLA2G4A, GIPC2, CCL5, TNFRSF11B, CCL20, ADAMTS5, CXCL3, CX3CL1, SLC39A14, PDE4B, GSAP, BMAL2, IER3, MAP3K8, GPR84, NFKBIZ, PTGS2, TNFSF15, SLAMF8, IRF1, AHI1, CXCL16, ZC3H12A, STX19, RND1, NFKBIA, CD40, SLCO4A1, ZNF385B, TNIP1, CXCL2, MARCHF3, TNFAIP3, NFKB2, CXCL8, BIRC3

Column: updated_supplementary_tables_ioaf077.xlsx-Table_S11-Unnamed_7
Genes (307): COTL1, RIPOR2, PGLYRP2, TNFRSF11B, IL3RA, CXCL5, TANK, CXCL8, SEMA4B, CCRL2, KLK12, TNF, ATP8B4, SH3RF2, CHST15, CYP4V2, ALOX12, S100A12, FERMT1, CSDC2, CYP24A1, HSH2D, MYO1A, HOXD10, SLC4A5, AIF1, IL17C, EMILIN1, SOX5, PLAU, GATM, GPR15LG, IL37, PABPC5, TMEM150C, TNFAIP3, PLEKHS1, CHP1, EIF1AD, SLC2A6, MARCKSL1, TEK, RND1, VSTM4, EPB41L3, SLC5A1, ATP12A, GABARAPL1, NFKBIZ, TMEM37, MSC, EDN1, SLC6A14, GPRIN3, INPP5F, CXCL3, PTGS2, RGS6, PRORP, TMEM236, RHOJ, SPNS2, CEBPD, MAP2K6, PLEKHA4, FBXO33, EBF1, GDPD3, ITGB6, TMCC3, PDGFC, DUSP10, BIRC3, GJB6, RPRM, NPPC, IL1RN, ZEB1, CCL2, PIGR, WT1, LPAR3, LHFPL2, ACSL1, SELP, NFKBIA, CHI3L2, SLC25A15, ARHGAP42, NAV3, SST, SLC17A1, TSPAN33, NFKBID, APOBEC1, ANTXR2, PTPRZ1, CERS3, IPMK, BDKRB2, CYP1B1, RIN3, CCL5, ZNF469, NFKB2, TNFAIP2, IKBKE, MMP3, TMEM158, C2, PLAT, FYN, AQP9, RAB8B, STOM, ADGRL4, KMO, SULT1B1, TSHZ3, GPD2, NR4A2, STK38L, TNIP1, FRK, CAVIN2, GPX2, PDXK, NFKBIE, CD274, GRINA, CD200, BPNT2, RBM43, CXCL2, NCF1, ANGPT1, TMEM176B, HAS2, DMXL2, GSDMA, CSF1, CD83, TRPA1, ELMOD1, LEKR1, LPIN1, ARL4D, NFE2L3, STC2, CD14, RNF19B, IL1R2, CDK14, TMEM176A, CX3CL1, FAM110B, B3GNT3, HTR1E, ADAMTSL5, NFKB1, IL18R1, SLC16A1, NOS2, IL6, AGR2, XDH, SRPX2, IL36RN, ADAMTS1, VCAM1, SEMA3D, PARM1, HS3ST1, ICAM1, PDCD1, CSF3, DEFB1, CCL20, CYP4F22, PCOLCE2, TNFRSF9, KCNH7, IL15RA, MMP1, ZNF584, TCN1, ZCWPW1, GCNT4, FGFR1, FAM81A, OSMR, ZNF821, UTS2, WDR86, TRIM47, CST3, LGALS3, INHBE, SLC9A5, B3GNT5, MUC1, CPOX, ASIC3, ZC3H12A, NRP2, B4GALT1, C1S, TMPRSS6, GSAP, SCARB2, C3, TGM2, BMP4, LRRC31, PLAUR, GRAMD2B, ABCG1, RTP4, DPF1, CYRIA, INSC, UBXN8, TBC1D8, PAM, SLC35F3, NCR3, PLA2R1, HEXIM2, NEK6, CD80, BATF2, PIK3AP1, ROR1, S100A9, USP20, MMP13, SVIL, PIK3R5, CD47, SAMSN1, LST1, MAP3K8, P2RY1, HAP1, RIMKLA, UNC5B, RIPPLY3, CYBA, ARRB1, FMNL3, LRP12, NLRP3, ROBO1, OLR1, CLEC7A, CXCL16, TMEM114, RAMP3, IL36A, CLMP, ADAMTS7, ARSI, SCNN1D, STAP2, CAPN14, MAPRE2, CMTM3, CASP7, BCL2A1, ELL3, SLC14A1, IL23A, NDRG2, RELB, ABCA3, GCA, LTF, MAN1A1, MUC13, CTSC, OLFM1, CXCL10, SLC24A1, ASB9, SLPI, RNF125, BMP1, DAPP1, C1R, PDZK1IP1, PDLIM4, PROKR2, SPTSSB, THPO, CD40, KCNB1, ZNF385B, CXCR4, UBE2L6, PGLYRP3, DRAM1, IL1B, GPRIN2, LIMD2, PAPSS2, ESM1, CLEC1A

Column: updated_supplementary_tables_ioaf077.xlsx-Table_S12-Unnamed_7
Genes (131): RND1, ZC3H12A, RBM47, EREG, FILIP1, IBSP, NFKBIA, MMP1, GREM1, RBPJL, GSAP, PPFIBP2, CA12, UPP1, CXCL3, CXCL8, UBD, OLR1, CXCL2, CCL2, BCL9, IRAK3, A4GALT, ZNF385B, CXCL16, TNFAIP3, TNIP1, CABLES1, IRF1, CD248, GPR84, NFE2L3, CSF3, HEXIM2, MMP13, PTGS2, OCLN, DUSP5, ABCC2, CPOX, CXCL5, SCNN1D, RPRM, ANKRD26, CX3CL1, NOS2, ASGR2, ZBTB7C, NLRP3, GJB6, EPCAM, SLAMF8, IL18R1, KBTBD11, GCA, CTSS, BMAL2, CCL20, ENTPD1, TNFSF15, TNS4, CCRL2, DEPP1, NPHS1, SERPINF2, ELF3, NFKBIZ, VEPH1, DRAM1, AFAP1L2, ASB9, FRK, SPX, IL1B, THSD1, NLK, ATP6V1C2, FABP5, IL15RA, HSD11B2, RNF125, CD83, PLEKHS1, CCL5, MARCHF3, PDE3A, NPPC, PSMB10, PDXK, ZMYND15, TNIP3, MAP3K8, MUC20, PPP4R4, PDE4B, IL37, ACSL5, TNFRSF11B, MYO10, OR4B1, AHI1, CD40, CASP3, LIPG, CAMK2A, ARL4C, PPARGC1A, IER3, CLDN1, SPIDR, STAP2, MAFF, RRAD, PLAU, NCR3LG1, PLA2G4A, SLC39A14, SHF, FLRT3, GFRA3, MUC1, AMPD2, NFKB2, MMD, BIRC3, PAK6, TNFRSF18, SLCO4A1, CFB, PDPN, IL6

Column: updated_supplementary_tables_ioaf077.xlsx-Table_S26-Unnamed_8
Genes (26): CUTA, IL6, ALCAM, IFI30, TGFBI, SPINK5, S100A11, FABP1, MRC2, JCHAIN, GSTT1, PGK1, HDHD2, GDF15, CDH19, CALU, COL5A2, SEMA7A, PCOLCE, HDGF, EIF5A2, SERPINB1, LGMN, ITPA, BASP1, PDGFRB
